Source: Rummagene, which extracts columns of genes from supplementary tables. Genes are given as human symbols even where the study used another organism, and not in the table's order.

Genes (2092): SPAG9, NNT, ALG2, ASPSCR1, HMGA2, RAB4A, DYNC1LI2, MESD, RPL31, RPN2, ITGA5, HMGB3, HSPA5, CAV1, MCM7, NIT2, PPP5C, FARSB, BSG, NUP93, PTPN11, CCDC6, MYH10, PHB1, PCYT2, RRP9, HYOU1, ATP1B3, PSMC5, FBLIM1, ARFGEF2, SAR1A, RTL8C, RPRD1B, GMPPB, ACAP1, DSTN, UFC1, NACC1, DERA, MTA2, CSTF1, SEC23IP, MRPL53, CYCS, ELP2, SERPINH1, SSR3, SH3PXD2B, ADK, MRPS23, SUN2, MRPS28, CAPRIN1, SYNE3, COL18A1, CLU, HNRNPAB, RPSA, PSMD1, PPP2R2A, SQSTM1, GNG12, RBM4, SUB1, PSAT1, VPS18, ARPC5L, CCDC47, ME1, MRPL18, DAPK3, TARDBP, THRAP3, DCK, PRDX4, RHOB, PPIH, TIGAR, DDX19A, TSG101, DDAH2, CHD4, MOV10, NAA15, ARHGDIB, RPL17, MAT2A, TMPO, TELO2, DPM1, TANC1, PPIA, KPNB1, CPNE3, SNRPE, IRGQ, CPD, ZFR, DPY30, TUBB, EIF4A2, SLC25A3, HARS1, AGK, PEX11B, TTLL12, VPS26A, SFPQ, EEF2, TUBB4B, SDHA, RHOG, BLMH, RPL13, PDLIM4, DKC1, SELENOH, PSMB9, COTL1, DDX46, PAPOLA, YWHAE, AK3, XRN1, SNAP29, IPO4, HACD3, MTREX, FNDC3B, S100A16, NCLN, PSMC1, PDIA4, LMNB1, IVD, FAHD2A, WASHC2A, SAR1B, STK24, KIF5C, PCYT1A, POR, DIS3L2, RPS3, SRP68, SNX12, NCOA5, NUDT2, CDK9, RPL13A, MAD1L1, LARP1, EXOC1, AHSA1, SPCS3, ARHGAP29, SUCLG1, PCMT1, PDIA5, EMC7, SPTBN1, DNAJB1, RPL22L1, RAB32, LRRC8C, IGF2BP2, MGST1, KRT18, CD47, LSM6, RPS15A, DNAJC13, PTRHD1, CSTF2, PPIL1, RPL36, LRRC40, JPT1, RAB5B, SH3GLB1, TACC1, GPX4, PLS3, PFKP, ARPC5, TOR1AIP1, MRPL46, TMSB10, SPTAN1, ATP5F1D, ANKFY1, EHD3, OCIAD2, RPL5, HMGA1, IDH3A, SRSF1, NR2F2, ACOT13, ALDH3A2, PRPF8, DCTPP1, FYCO1, MACF1, ACP2, TP53I3, PCK2, CAPNS1, DNPEP, SRSF7, GFPT1, GPX8, DIS3, SLC3A2, CSNK2A1, ARL6IP5, LXN, TEX264, RIPOR1, GFM1, FKBP3, FOXK1, CDC5L, DCTN1, NUP50, CSRP1, BCS1L, WBP11, PCNP, RANGAP1, TBCC, DNAJB4, FLOT1, RPS19, PKN1, PGAM5, MAPRE1, EOGT, MCM6, RPLP1, PSMD14, PRDX3, HNRNPK, PDS5A, CYP51A1, NAP1L1, GSTM3, EIF2D, RPL37A, PYGB, EIF3I, VPS35, NSF, SCARB1, SMC1A, PMM2, SEPTIN11, CLUH, HSPB1, BAG6, KPNA2, MACROH2A1, CBR1, LDHA, DAB2, LPCAT1, PTBP1, PDCD4, ANPEP, ECE1, PPP1CB, CCDC22, VAC14, HEBP1, ENO1, ADD1, U2AF2, MRPL39, DNMBP, ARF4, COLGALT1, CTTNBP2NL, RPS18, SRM, TUBA1C, ARFIP1, TNPO1, UCHL3, MRPL43, NANS, RPS6KA3, OVCA2, VARS1, PDCL3, SRRM2, TYMS, ALYREF, USP47, ANXA11, CRTAP, GANAB, NUDT16, NOMO2, PRMT5, PGM2, PCDH1, MT2A, CORO1B, PSAP, STOML2, SSR1, RTCB, NCBP1, ABLIM1, MRI1, IPO9, GALNT7, LRRC57, PLSCR3, MAP1S, UBE2K, C1QBP, NDUFA2, TGFB1I1, DCTD, RPL6, LARS2, MEMO1, CMBL, SWAP70, ILF3, PELP1, MCCC2, UBLCP1, IGF2BP3, NUDT19, ETF1, MTHFD1, EEF1B2, ATP5PO, CBR3, AK2, PPP1R8, FKBP5, RABGAP1, NDUFC2, PPP4R1, FNBP1L, PABPC1, NRDC, ARFGAP2, DNAJB11, RPL26L1, PABPC4, SUPT16H, GNPDA1, PPME1, EEF1D, CDH13, SLC25A13, IGF2R, NUP43, PACS1, ATP5ME, TRIP13, SAMM50, THBS1, RAD23B, ANO10, PBDC1, PSMD9, WDR18, RNH1, MYD88, DENR, CHCHD3, SPART, STIP1, TXNDC12, EPHX1, ESYT1, DOCK9, ADRM1, EIF5A, LTBP2, MICAL1, ENG, MSN, SUCLA2, AFDN, DDOST, ZC3H15, SRP14, PSMC2, UBXN4, NUCB2, RPL34, ATP6AP1, HSPG2, DNASE2, STX12, REEP5, BCAT1, UBA1, EHD2, TJAP1, MTDH, PSMB2, CDC37, IRF2BP2, CALR, UFL1, VPS11, SEC63, WBP2, DYSF, MAN2B1, IQGAP1, VAT1, SF3B1, SLC30A7, PSMD2, CTSC, STAT1, TRNT1, TPD52L2, UGDH, EIF5, PFN1, ATAD3A, RPS9, SNRPD2, FUBP3, JPT2, JUP, CASP6, EIF4G2, EXOSC6, LIN7C, KTN1, YBX1, MAN2A1, FEN1, CBL, NUP160, NDUFA10, SIRT2, MSH2, TPT1, FLNA, TOR1A, EPRS1, MDH1, EEF1A2, MYO1E, NOP58, LIMD1, RPL23A, FRMD8, RPL8, AP2A2, FHOD1, ACBD3, RSL1D1, RALY, BACC1, HMOX1, SRPRB, CUL2, ALDH2, NUP85, PARK7, NDUFA9, SF3A3, ILKAP, EIF3E, RILPL1, ACTC1, NEK9, TIMM50, ADPRS, FADS2, SEC24D, PDLIM7, DDB2, SEH1L, TTI1, PRPF4, WDR77, ACAT2, LDHB, GATD3, EXOC5, PURB, RBMX, SRP9, EML4, GALNT2, NUDT3, UBQLN2, HPRT1, RAD50, GDI1, HINT1, BLVRB, AMPD2, HLA-C, PSMB1, PPA1, RBM17, PAPSS1, MRPL13, CKAP4, ACTR1A, SNAP23, LIMCH1, SEC23A, HPCAL1, ERP44, AACS, CD59, FUS, ACADM, MYL6B, EIF2B5, NUP35, CRIP2, ALDH7A1, PRCP, HEXA, TAGLN2, RRAGA, SARNP, DFFA, IKBIP, DIAPH1, RPS17, PRKD2, CORO7, ERAP1, FASN, PRRC1, TP53BP1, TMT1A, EEF1A1, IGFBP7, RPS27L, HS1BP3, M6PR, MIF, CDK5, UBE2R2, HNRNPL, SNRNP200, HNRNPA2B1, CDC73, VCP, ST13, ECHS1, IMPDH2, EHD1, RPLP0, CAT, TWF1, PPM1F, PPCS, BASP1, LTA4H, HNRNPU, FAF1, CNBP, AP1G1, HSPA14, RAI14, NIPSNAP1, CFL1, RARS1, THOC6, PRKAR2A, HMGB1, CD2BP2, CNOT12, STOM, PRDX1, AP3S1, RRAS2, SCRN1, UGGT1, ACLY, PSMD13, DNAJA2, BGN, PDLIM1, SNX2, ZW10, AIP, F11R, BIN1, COPS6, TRAP1, FLNC, EIF2AK2, ATP6V1H, ATP2A2, CMPK1, SEPTIN2, UBA6, PFN2, VAMP5, CRIM1, MT-CO2, RRM1, DYNLRB1, VPS16, YES1, SUMF1, IPO7, NECAP2, ZRANB2, CSK, SMU1, NHERF1, TOR1AIP2, EXOC8, ACSL4, RPS7, THOP1, ANP32A, HDGF, RAVER1, HADHA, AHCY, PRKAR1A, ZNF428, SKIC2, NUP88, RPL19, VCL, LUZP1, YWHAQ, DOCK1, QKI, SLC25A11, NAPA, NRAS, HTRA1, RAB8A, SMAD1, MRPS18B, ATP6V1B2, DDX21, NSFL1C, UGP2, ATP5PF, RTRAF, HGS, NIBAN2, MCM4, PRPF31, RMDN1, RPL15, S100A11, EEA1, EIF4E, CHID1, PPP2R5E, PSMB8, TKFC, SKIC3, ADAM9, RPL38, PACSIN2, HSD17B12, TOP2A, ESYT2, FKBP4, POLD1, DNM2, PGK1, CTSB, CHMP6, WASHC4, USP5, OAT, TSLIG3B, SGTA, CHLSN, ARCN1, YTHDC2, MCRIP1, TM9SF4, CEP170, ADAM10, CYRIB, ILK, ALDH16A1, ACADVL, SRP72, S100A10, TPP2, XPOT, RAB3GAP2, IGF2BP1, PDHB, DGKA, PTGR1, PDCD6IP, CDK1, UBE2L3, ACADSB, PDCD5, AKR1A1, HNRNPA3, SNX6, PLS1, SFXN1, AP1M1, VPS33B, GBF1, FTH1, ARL8B, COPB1, AAMDC, SEC24A, PRPSAP2, NUP133, MCMBP, MLEC, PARP1, TWF2, WARS1, RCC1, SCAMP2, STAT2, NAGA, NDUFS8, ZPR1, MATR3, RRAS, EBNA1BP2, PCYOX1, P4HA1, TFG, ACTN1, RPS16, IWS1, UQCRFS1, FMNL3, CD109, LPP, CS, XPNPEP1, APMAP, FKBP2, RUVBL1, KRT7, DDX23, GMFB, ATXN2L, TXNDC5, DDX39A, TCERG1, MRPL40, PLD3, ARFGAP1, PPP1R13L, PREP, COX4I1, ERGIC1, DHX30, H1-5, BLVRA, ECH1, LYPLA1, PRAF2, XRCC5, ENOPH1, PAWR, VASP, DRG1, PRPS1, FKBP1A, SNAPIN, TKT, SNX9, NDE1, P3H4, CCT4, RAB11B, SMARCA5, RCC2, ACTR2, UMPS, PGP, BYSL, AARS1, NACA, ANP32B, DTD1, ARPP19, CD2AP, IMPDH1, CSTF3, DOCK4, PLEC, GTF2I, LMF2, RPA1, WDR6, CTPS1, RCN1, DEK, ERH, CCN2, PTRH2, DDB1, VTA1, FHL3, ISG15, SHPK, CWF19L1, CTSD, HCCS, EIF3G, KHSRP, AIMP1, TRIP12, APLP2, PLOD1, RAD23A, HMGCS1, EIF4A1, HSD17B4, EML3, ACO1, UPF1, SUCLG2, RPL10, FTL, CYC1, AP3M1, ALDOC, DPYSL3, CNP, MAGT1, RPS29, CNN2, PLCB3, GIT1, FSTL1, LMAN2L, TBC1D9B, FKBP10, ARPC1B, RPL10A, LDAH, PRPF6, UBQLN1, SLAIN2, MIX23, SH3BGRL, GSTP1, RPS6, ZNF185, EIF2S1, MDH2, AASDHPPT, EMD, CLTB, ME2, PCCB, PUS7, NME2, MYO6, ABCF3, GALNT1, ECI2, NHP2, FAM107B, SERPINB6, COPG2, SURF4, VDAC1, MINPP1, RPL11, MMP14, SNTB2, ALDH1A1, RPS27A, PFKM, MRPL21, FHL1, TBCD, RPL32, JAK1, SRRT, CPSF7, DPP3, SEC61B, H6PD, DNAJC8, GNL1, PNN, KIF5B, ANP32E, RAB10, NT5DC2, CTSZ, HLA-A, H1-2, GAK, CLPB, AP2B1, AFG3L2, SEC24B, HSPA4, VDAC3, RPL27A, CRK, VAPB, STXBP3, PFDN5, OSBP, ABHD16A, ETHE1, DCAF8, TMEM109, LPCAT2, LUC7L2, RPL4, TSC22D4, POLDIP2, TPM4, CLPX, USP39, SF3B6, LRRC47, PAK2, RPLP2, TMSB4X, TTC38, SPARC, MAVS, DDX41, CCT6A, GTPBP4, PSME4, EFHD2, LMNA, PAICS, AP1B1, DRG2, ARHGEF12, HBA1, SF3B3, PDPR, DOCK6, PARP4, SSR4, TP53RK, LIMA1, TBL3, RPS14, EIF2S2, GSDME, GBA1, CRYZ, CCDC50, PSMF1, IMPA1, DHRS4, CNN3, CPPED1, GRPEL1, EIF3B, ALDH4A1, GMDS, SELENOF, CHMP4B, CYFIP1, TXLNA, AARSD1, NDUFB9, ETFA, EIF5B, NPM1, RBM39, SERPINB8, MRPL12, NUCLEOLIN, EDF1, MRPL58, UBE2N, MCM5, SMS, CDC42BPB, RTCA, RPL12, DHCR7, FKBP15, UQCRC1, MRPL22, SLC25A1, CPSF6, SPTLC2, CNRIP1, GOLGA2, PGLS, SEC13, CDC27, DHX29, SLC35A4, ZDHHC13, MRPL38, TBC1D13, COX6B1, CCS, WASF2, CCT3, DYNC1LI1, NPLOC4, CPNE2, ATP5MG, RPS8, MRPS34, SH3GL1, EPB41L2, LONP1, ITGB5, SLC25A22, STX8, RPL18A, MAP1B, PTPRF, TIA1, APRT, DCXR, UROD, ARHGDIA, PPP3CA, SEC62, TOM1, EMG1, SET, GRN, HNRNPA0, ALDH9A1, NUDT5, MVD, RPS11, CNPY2, NOP2, EIF4B, NAXE, MRPL19, TMED10, CLTC, SCARB2, TST, PSMC4, RRP12, PIN1, PMVK, SNRPA1, BKGD, CHMP2A, ATP5PB, UBE2I, TCIRG1, DIP2B, ZNF598, PEA15, NUDCD3, NDUFA8, TRIM28, NMT1, EIF4A3, EMC2, PCBP1, PPP1CA, ACAP2, TPM2, ZC3H7B, SUMF2, BOLA2, EEF1E1, TTC1, PXDN, TPI1, CFL2, CTNNB1, CAPN1, PSMA1, ESD, SLC27A4, SEC16A, APEH, KYAT3, ATP6V0D1, CCT2, MYL6, FHL2, CCT7, OTUB1, LETM1, FNTA, GPX1, MRPL15, RBMS2, MCM3, DDX6, PAPSS2, USP10, RNF213, HNRNPUL2, COMT, TXNDC17, PSMA6, PSMC6, PNP, DNAJC11, ITGA2, NPEPL1, TOP1, NFIB, FDFT1, SEC24C, ASL, SHMT2, PSMA4, HEXB, SNW1, DAG1, PAFAH1B1, NOP56, SRSF3, GCN1, KPNA4, EFEMP1, AIMP2, UBXN1, PFAS, SNU13, WDFY1, NCBP2, YARS1, VPS4A, DNAJC2, MAT2B, APOL2, FBL, VPS29, COPG1, PDXK, UBQLN4, CTTN, AGFG1, ASPH, PLXND1, SLC44A1, MAPK1, LANCL2, EIF3J, TM9SF2, RAE1, MRPL50, CALU, HMGCL, EIF3M, FOCAD, SCFD1, AHNAK, EPHA2, TOR4A, SYNGR2, CDK5RAP3, ACYP1, QTRT1, SMC3, RECQL, CLIC4, GSN, ALCAM, DLST, PHF5A, UCHL5, NRP1, SPATS2, SUMO1, ADD3, HSP90AA1, POGLUT2, GLRX3, STX7, YBX3, RPL7, PMPCB, GNA11, ARSB, MCAM, EIF3F, UBE2Z, PPIB, STK39, ASCC3, MGAT2, USP7, HADHB, TBC1D4, GNB1, GLB1, PDE12, PPFIBP1, ERAP2, UBE3C, HNRNPDL, PPM1G, TGM2, TMED9, CCAR1, NAMPT, DNAJC10, SPCS2, DDX42, PODXL, SMARCA4, MYH9, ATOX1, COXFA4, AP2A1, CCN1, RPA2, GGCT, THEM6, CAVIN1, CCNYL1, NDRG1, TUBB6, SAP30BP, GPD2, PCBD1, XPO7, PDAP1, PML, ARPC4, P3H1, AAMP, PPP2R5D, SLC25A12, CAVIN2, DDX3X, PLPP3, ACTN4, PANK4, NIPSNAP2, SSRP1, TOMM34, NME1, EPS15, P3H3, NCSTN, SYNE2, ARVCF, ARF6, CBX3, RHOT2, UBE4B, TUBA4B, FAR1, PPOX, TMCO1, FLNB, P4HA2, GET3, PSMA5, PLAA, LASP1, NDUFB10, TPP1, TLN1, EXOC7, LGALS3, RCN2, NID1, PDIA6, DCPS, NDUFV1, MCCC1, PCNA, ACAD9, SFXN3, DLAT, ACTR3, ETFB, SCCPDH, MPST, ATP5MK, ANXA4, DBI, SDCBP, NHLRC2, TOMM70, NDUFB4, GRB2, RPL30, RBM25, PFDN4, GTPBP1, EIF2A, ANXA3, POGLUT3, PYCR1, HDLBP, HTATSF1, LSM7, PHLDB1, GNAI2, RPS25, EIF6, ADSL, ACSL3, OXSR1, ANXA7, SEPHS1, RDX, HEBP2, UBE2M, NUTF2, LSM2, CCT8, SERBP1, PRPF38A, TRA2B, ARFGEF1, EIF3A, HAT1, DPP9, FUBP1, LAMC1, PTPN1, TRAPPC1, ANXA5, DECR1, VPS35L, OGDH, PTMA, UAP1, BCL10, CAVIN3, PHB2, TMX1, USP9X, TCEAL3, H4C1, COPZ1, MTHFD1L, ABHD14B, PHGDH, RPL7A, LGALS1, IDH1, ITGB3, NDUFS2, ALDH1B1, LSG1, FTO, SLC25A5, IGBP1, ATP2B4, CCDC93, MRPL4, NUDT21, CRKL, ACAA1, ELAVL1, GOT2, DARS1, DHX15, ITPRID2, PRKAA1, VPS4B, TSLIG3A, UQCRC2, ATIC, ATXN10, SERPINE1, RBM14, GLIPR2, PGRMC2, NUP37, PDS5B, RPS3A, CSTB, ARL2, TIMM13, TALDO1, HADH, TRIM47, RAN, FECH, LDLR, PDIA3, ISOC1, CAPZA1, RPL21, GSTO1, LRRC59, SCAMP3, SDHB, MYOF, NUP54, ARHGEF2, BCR, LRPAP1, AKR1B1, CZIB, RPS10, COASY, CPSF3, ACOT9, KIFBP, NEDD8, HP1BP3, ATG7, STRN4, LAMA4, SACM1L, BTF3, PLP2, TIAL1, GLOD4, GNL3, HOOK3, ATP6V1E1, EXOC4, TXNRD1, RPL35, LBR, PDCD6, HSPA9, TRMT10C, ACAA2, FSCN1, RPL27, CCDC124, ABCE1, NAA50, UQCRB, TSN, BUB3, TPR, PTGFRN, GEMIN4, RNPEP, SYMPK, IPO5, RALB, PSME2, GPHN, UQCRH, PSMD5, ACIN1, HNRNPM, SERPINB9, SF3B2, NSDHL, ADH5, RPS20, ARPC3, LRRC8A, RFTN1, SNRPD1, DHCR24, DARS2, AGPS, SPR, PBXIP1, SERPINB2, PRKCSH, IDH2, RUVBL2, APEX1, CTBP2, RPL28, PGM1, ATP5F1C, MANF, SRSF6, AP1S2, ACP1, HNRNPD, SPRYD4, DAD1, YIPF4, LAMB2, HAGH, UFD1, PHLDB2, NQO1, CC2D1B, FXR1, CD44, ADAM15, ACO2, TRIP6, NDUFS6, ZNF207, TJP1, NONO, CBFB, RACK1, GSS, TRMT1, RPS26, PRKAR2B, TJP2, ALDOA, SAMHD1, PKM, VPS26C, CUL5, LARS1, RAB14, CASP7, PIP4K2A, NES, PARVA, MRPL37, OCIAD1, EIF3L, NDUFA5, ZC3H11A, CCT5, PSMD4, CHP1, SH3GLB2, NPEPPS, PPT1, CCAR2, PRMT1, RPS28, PLIN3, CFAP20, PRKDC, PGAM1, ATG3, TFAM, SORBS3, MYCBP, CNDP2, PRDX6, ACTR10, TMEM33, GFUS, ATL3, ANXA1, FH, PNPT1, STRN3, CYB5R1, RPL9, PEBP1, TP53I11, AKR7A2, SRSF11, SLC35B2, HMOX2, ARHGAP1, HSPE1, TIMM44, CAND1, RAP2B, UBA3, TXN, ALAD, EIF2B4, YLPM1, RPS4X, PSMB4, ZC3HC1, NAP1L4, YWHAB, CUL1, ALB, TUFM, CSNK2B, SYNPO, STXBP2, S100A6, MRPL1, COX7A2, NARS1, CISD2, GRWD1, RAB5C, HSPH1, FERMT2, TRIM25, ARMCX3, ISYNA1, AIFM1, GAR1, COPA, MTX1, TRIM21, CDC42, RPS23, NPC1, DBNL, MVP, RHOC, AP3B1, POLR2A, TMED3, MRPL45, MRPS27, BAX, TBCA, NDUFS1, PEPD, CARM1, DUSP23, ITGB1, PSMB3, ZYX, JAM3, ACTBL2, SEC11A, MRPL2, LRPPRC, USP9Y, RANBP1, STUB1, STT3A, ERO1A, GART, KCTD12, RBM8A, ATP5F1A, ENDOD1, RCN3, CNPY4, PWP1, PPIC, GAA, PTPA, SMC2, BOP1, SBDS, SQOR, TM9SF3, CCNY, RAC2, COPS5, SRSF9, MTPN, RETSAT, LIMS1, DLD, SDF4, HGH1, MAPK3, ECPAS, ARIH1, ARPC2, HNRNPR, PA2G4, PFDN6, PSMD12, PPP2CA, PGD, NCKAP1, EDC4, AP3D1, RAP1B, NAGK, CTBP1, RPS27, EWSR1, PRDX2, RPS5, XRCC6, HOMER3, OXCT1, KARS1, NAPRT, TIPRL, B4GALT7, MMAB, CAPZA2, NUP205, ERP29, OGA, PXN, NUDT4, NIT1, HSP90AB1, NPC2, DAZAP1, RAD21, MYO1C, TCEA1, MRPL23, XPO1, SCD5, SAFB2, UCHL1, YWHAG, ADSS2, LSS, STIM1, RPS12, HIP1R, SNRNP40, ARL3, SH3BP4, CNOT1, TMEM11, PLCG1, FDPS, LAMP1, IDE, RPL3, SND1, TMTC3, NOC2L, TRIM16, ELOC, CUL4B, GNB2, CTDP1, DYNC1I2, TGFBR2, PIK3C2A, EZR, EIF3K, CAP1, SOD1, FABP5, PSMD8, EHD4, PSMD6, PGM2L1, OPA1, CYB5R3, PFDN2, GLUD1, EIF4H, DYNC1H1, TFRC, EIF3D, RPL14, DR1, HUWE1, NXN, STRAP, KPNA3, WDR1, RPL35A, STRN, SMPD1, YARS2, ANXA2, RPL23, ARPC1A, ZC3HAV1, RELA, RUFY1, PRPF19, RABGGTB, PTPN12, FARSA, DDAH1, GLRX, SRC, STAU1, ELMO2, DDX39B, CIAPIN1, MRPS9, DTYMK, BAG2, PSMB5, COPE, TSFM, CAMK2D, GSK3B, SKP1, CSNK2A2, SEC61A1, COPS4, ADO, HIBCH, GPS1, FNDC3A, SVIP, NNMT, PSME3, BZW2, TRIOBP, HECTD3, SSBP1, TMEM106B, HCLS1, RAB35, PIK3R4, PNPLA6, FAF2, PIGT, MARCKSL1, CPOX, RDH13, SAFB, COPS7A, CPSF1, PLBD2, GNAI3, ABHD12, GIGYF2, PFKL, HMGB2, ACAT1, HSDL2, NLE1, DDX5, POGLUT1, MOB4, GNPNAT1, U2SURP, BAG3, MRPL17, LAP3, S100A13, HNRNPF, TARS1, PSMD7, CEMIP2, DHRS7, EIF2B1, TRMT112, INF2, TUBB3, ILF2, PLOD2, SLC16A1, SIPA1, GBE1, RSU1, SLK, AP2S1, CLTA, DIABLO, PLPBP, PTCD3, GNS, PPP2R1A, PTGES3, TMOD3, NXF1, BZW1, RDH11, PPID, IARS1, BANF1, PPP1R18, TMEM43, TMX3, NFKB1, GEMIN5, RABGGTA, HSPA4L, CIRBP, MRPS7, DUSP3, GDI2, GALE, VBP1, UBE2V1, YWHAH, NEK7, RPS13, FLOT2, RPL24, AIDA, OLA1, AKAP12, SNRPD3, AK1, RRAGC, PAFAH1B3, CAD, TUBA4A, HNRNPH1, APP, PDLIM2, SYNCRIP, PIR, ROCK2, PYGL, ADGRL4, POLR2B, CACYBP, NDUFV2, PSMA7, G3BP1, STMN1, CLIC1, ALDH6A1, CSNK1A1, PSMD3, FMNL2, SEC22B, CNTNAP1, HK1, RBM3, ATP5F1B, GMPS, NDUFS3, GAPDH, CBX5, MTCH2, NUDC, LMAN2, SNRPF, IARS2, CANX, MAP4, LANCL1, WASHC5, G6PD, PLOD3, PIGS, SPTLC1, SH3BGRL3, NLN, DDT, YWHAZ, ACSS2, CORO1C, NUP107, LEMD2, PAXX, COX5B, HDGFL2, SNX3, TOMM40, PTPN23, RPS21, SORBS2, API5, DCTN3, IKBKG, RBM12, PFDN1, GSPT2, KPNA1, TBL2, EPHB4, GRHPR, HYI, TIMM8A, GOT1, EXOSC4, LAS1L, DHX9, TBC1D5, RPS2, RALA, UTP20, LAMTOR1, TBCB, HSP90B1, LZIC, SART1, RPL22, DDX17, TOP2B, FTSJ3, P4HB, COL4A2, UBL4A, DNAJC9, CBX1, BABAM2, HSPD1, ACOT1, MBOAT7, ATP6V0A1, BCCIP, GMPPA, MRPL9, ITPR3, KPNA6, MMS19, COX5A, LMNB2, RPN1, RAB18, NUCB1, GSK3A, PPP1R12C, GSTK1, NDUFS5, PRXL2A, POLDIP3, MRPL11, PSMA2, NFKB2, DBN1, TNFRSF10B, DAP3, USO1, OGFR, CPNE1, PAAF1, LRRFIP2, LAMB1, PTK2, PGRMC1, IK, DDX1, RABEP2, DPP7, ZNF326, THYN1, DHRS1, RAB1A, TXNL1, DNAJC7, TPM3, MYDGF, NDUFA11, SNX5, CYRIA, ATP6V1D, MARCKS, RAB8B, BCAP31, CDV3, AHNAK2, PDLIM5, MAGED2, SLC12A2, POLR1C, HSPA8, PPA2, LMAN1, PSMB6, KHDRBS1, SF3A1, MCM2, ANXA6, MRPL41, RBBP4, CD276, UFSP2, GALK1, MIEN1, FDXR, MYG1, TGFBRAP1, RAB7A, VAMP3, TSPO, UAP1L1, PSMC3, CLINT1, CAPN2, UFM1, NUDCD2, UBA2, RRBP1, SSB, POTEJ, TCP1, EIF2S3, GATAD2B, SORD, SNRNP70, PTPN9, HSD17B10, RANBP2, YKT6, WFS1, EEFSEC, VPS13C, PRKRA, OSTF1, CSDE1, VIM, COG4
Column: 41598_2022_8712_MOESM3_ESM.xlsx-S2_Table-List_of_quantified_proteins_after_dose-dependent_48h_exposure_to_morphine_for_at_least_one_condition
Caption: and 2964 proteins were quantified in at least one condition (Supplementary Data S1 and **S2**)  Supplementary Information 3

Paper: PMC8931063 (part 1 of 3)
